Gene lists read by software from the paper's tables and supplementary files (Rummagene). Names were converted to human gene symbols, whatever the organism studied; row order is not kept.

Genes (8): NOS2, SLC25A5, ARG1, IL6, CD86, CD163, SUCNR1, USP22
Column: ADVS-9999-e78486-s002.docx-1-Symbol

Paper: PMC13710710
